Paper: PMC9878680
Source: Rummagene, which extracts columns of genes from supplementary tables. Genes are given as human symbols even where the study used another organism, and not in the table's order.

Column: fimmu-13-1095879.nxml--Surface
Caption: Basal expression of surface and intracellular M1 and M2 markers was determined by FACS (**Tables 2**)  Percentage of live cells positive for respective surface polarization markers within the CTR (n=12), EO- (n=6) and LO-PE (n=5) groupsCD11BCD11CCD40CD80CD86CD163CD206CD209TLR1TLR2TLR4HLA-DRFR-β
Genes (11): CD40 ITGAX ITGAM TLR2 CD86 MRC1 CD80 CD209 CD163 TLR1 TLR4
